Paper: PMC8636173 (part 1 of 7)
Source: Rummagene, which extracts columns of genes from supplementary tables. Genes are given as human symbols even where the study used another organism, and not in the table's order.

Column: mmc2.xlsx-Data_file_S1-Unnamed_6
Caption: that have been or are currently used in clinical trials (Figures 1B and 1C; **Table S1**)  Table S1. Gene therapy vectors used in this study
Genes (8): ADA AGA CTNS GBA1 IL2RG RAG1 RAG2 WAS

Column: mmc7.xlsx-Data_file_S6_tab_2-Unnamed_12
Caption: lists can be found in Table S4, tab 3; Table S5, tab 3; and **Table S6**  Table S6. Results of the feature selection and model building
Genes (791): ABAT ABCA3 ABCA4 ABLIM1 ABTB2 ABTB3 ACHE ACKR1 ACOD1 ACOT1 ACP3 ACP5 ACTA2 ADAM19 ADAMTS9 ADAMTSL3 ADAP2 ADGRG1 ADGRL1 ADM ADPGK ADTRP AFAP1 AFAP1L1 AFF3 AGO2 AGRN AHSP AIF1 AKAP7 AKNAD1 ALDH1A1 ALDH1A2 ALDH1L2 ALDH3A1 ALOX12 ALOX15 ALS2CL AMER2 AMIGO2 AMZ1 ANGPT1 ANGPTL6 ANKRD22 ANKRD55 APOC1 APOC2 APOE APP AQP1 ARAP2 ARG1 ARG2 ARHGAP20 ARHGEF25 ARRDC4 ART4 ARX ASB2 ASGR2 ASNS ASPRV1 ATF5 ATP2B1 ATP6V0D2 ATP8A2 ATP9A AUNIP AVIL AWAT1 AXL AZIN2 B3GNT5 B4GALT6 BATF3 BCAT1 BCL11A BEX1 BEX4 BIRC5 BOK BST1 BST2 BUB1 BZW2 C1QA C1QB C1QC C3 CABP5 CACNA1A CACNA1H CACNB3 CADM3 CALCA CALCB CAMP CARD6 CAVIN2 CAVIN3 CBLN2 CCBE1 CCDC102A CCDC125 CCDC92 CCDC9B CCL1 CCL17 CCL24 CCL5 CCL8 CCNB1 CCNJL CCR2 CCR3 CCR5 CCR7 CD14 CD177 CD200 CD226 CD24 CD28 CD300C CD302 CD36 CD3D CD68 CD74 CD79B CD83 CD86 CD96 CDCA2 CDCA7 CDH1 CDH17 CDH2 CDK15 CDK20 CEBPD CEBPE CELSR3 CENPH CFB CFH CH25H CHAC1 CHAT CHCHD10 CHPF CHST13 CHST8 CIITA CITED1 CKAP4 CKS1B CLDN15 CLEC1B CLEC4D CLEC4E CLEC5A CLEC7A CLSPN CLU CMBL CMPK2 CMYA5 CNGA1 CNN3 COL24A1 COL4A1 COL4A2 COX6A2 CP CPB1 CPNE8 CPT1B CRISP1 CRISP3 CRISPLD2 CSF1R CTH CTNNAL1 CTSK CTTNBP2NL CX3CR1 CXCL10 CXCL3 CXCR2 CXCR4 CYB561 CYB5R1 CYBB CYP51A1 CYSTM1 DAB2 DACH1 DCAF12L2 DCSTAMP DCTD DDC DDX4 DENND2A DENND2C DEPDC1 DGAT2 DGKG DHRS9 DHX58 DKKL1 DMKN DNASE2B DNMT3L DNPH1 DOCK1 DOCK4 DPEP2 DRAM1 DSE DTL DTX3L DUSP14 DUSP2 DUSP22 E2F8 ECT2L EDNRA EDNRB EEF1A2 EFR3B EGFL7 EGLN3 EGR3 EGR4 EHD3 ELANE ELOVL6 EMP2 ENC1 ENPP1 EPAS1 EPB41L4B EPHA5 EPSTI1 EPX ERLN ERMN ERV3-1 ESAM ESCO2 ETV4 EXO1 EXOC3L2 EYA2 F10 F11R F13A1 F2RL3 F3 F5 F7 FABP4 FADS2 FAM20A FAM20C FAM78A FCGR1A FCGRT FDPS FEZ1 FFAR2 FFAR4 FGF2 FGF3 FHIP1A FHL2 FIGNL1 FLNC FLRT2 FLT1 FLT3 FMR1NB FN1 FOLR2 FOS FOSB FPR1 FPR2 FRAT2 FSTL1 FUT8 FXYD4 G0S2 GAB3 GALNT9 GBP3 GBP4 GBX2 GCAT GCM1 GCNT2 GEM GFRA2 GJB3 GLRX GNAI1 GNG11 GP1BB GP5 GP6 GP9 GPAT3 GPC1 GPM6A GPNMB GPR160 GPR176 GPR35 GPR84 GPT2 GPX3 GRAP GRIA3 GRK3 GRM6 GRTP1 GSG1 GSTA2 GSTM2 GSTT1 GUCY1A1 GUCY1B1 GYPA HAL HCAR2 HCK HEBP1 HECW2 HGF HIC1 HLX HOXA7 HP HPSE HSD11B2 HSD17B1 HSD17B10 HSH2D HTR2B HTRA1 HYAL1 ICOS ID1 ID3 IDI1 IFI44 IFIH1 IFIT1 IFIT2 IFIT3 IFITM3 IFNLR1 IGF1 IGF2BP3 IGF2R IGFBP4 IGFBP6 IGSF6 IL13RA1 IL1A IL1B IL1RN IL3 IL36G IL4I1 IL6R IL6ST IL7R INA INHBA INPP5J INSIG1 IPCEF1 IRAG1 IRF4 IRF7 IRF8 IRGM ISG15 ISG20 ITGA1 ITGAX ITGB5 ITIH5 ITK IVL KALRN KAZN KBTBD11 KCNA6 KCNJ5 KCNK12 KCNN3 KCTD17 KDR KEL KIF15 KIF1A KLF1 KLF4 KLF5 KRABD3 KRT10 LAPTM4B LBP LCK LCN2 LGMN LHFPL1 LHFPL2 LIFR LIMS2 LIPG LIPN LMO1 LRG1 LRP1 LRR1 LRRC32 LRRK2 LSP1 LSS LTBP1 LTF LY6E LY6G6F LY86 LY9 LYPD6 LYPD6B LZTS3 MAF MAFB MAP6 MAPK13 MARCO MC5R MCEMP1 MCM5 MDFI ME1 MEF2C MEFV MERTK MFSD2B MGAM MGLL MGST1 MGST2 MKI67 MLF1 MMP12 MMP13 MMP14 MMP19 MMP7 MMP8 MMP9 MMRN1 MNS1 MOGAT2 MPEG1 MPL MPO MPZL1 MRC1 MS4A14 MS4A3 MS4A4A MS4A7 MSR1 MST1 MTSS2 MTUS1 MUC20 MX1 MX2 MXD3 MYB MYBL2 MYCL MYCT1 MYL10 MYL2 MYL9 MYOM1 MYPN NCAM1 NCOA1 NDRG2 NEFH NEUROG3 NID1 NKG7 NKPD1 NLRC5 NOD1 NOTCH1 NPM3 NR1D1 NR4A2 NRCAM NREP NRG1 NRG4 NRGN NRP2 NT5DC2 NT5E NUF2 NUP210 NUPR1 NUSAP1 NXNL2 OAS2 OAS3 OASL OCSTAMP OLFM1 OLFM4 OLFML2B OLR1 OPHN1 OTOG P2RY10 P2RY13 PADI4 PARM1 PARP14 PBK PCLAF PDCD1LG2 PDE4B PDGFRB PDLIM1 PELI2 PERP PF4 PGA5 PGLYRP1 PGLYRP2 PHGDH PHLDA2 PI16 PIGZ PIMREG PKDCC PKNOX2 PKP1 PKP2 PLA1A PLA2G2E PLAC8 PLBD1 PLD4 PLET1 PLK2 PLPP3 PLPPR3 PLS1 PLXNB2 PLXNC1 PNMA2 PODXL POLN PPARG PPBP PPIC PRAG1 PRAM1 PRDM5 PRG2 PRG3 PROCR PROM1 PROSER2 PRSS16 PRSS41 PRSS57 PRTN3 PTGER2 PTGS2 PTPRG PXYLP1 QPCT RAB3IL1 RAB40B RAD51B RAD54L RALGDS RAMP1 RASA4 RASGEF1B RASGRP2 RBP4 RBPMS RCOR2 REEP6 RFLNB RGCC RGS13 RHAG RHOU RIMS3 RIN2 RIPOR3 RNASE12 RNASE4 RNF144A RNF213 ROBO3 RPL39L RRM2 RS1 RSAD2 RTP4 RUFY4 RUNX1T1 SAPCD1 SAPCD2 SASH1 SCD SCIMP SCN3A SCNN1A SCPEP1 SCRG1 SDC3 SDC4 SELL SELP SEMA7A SERPINB10 SERPINE2 SERPINF1 SGK1 SGK3 SH2B2 SH2D5 SH3TC1 SHANK3 SHC4 SHISA2 SHMT1 SIGLEC1 SIK1 SLA2 SLAIN1 SLAMF1 SLAMF7 SLC14A1 SLC14A2 SLC15A3 SLC22A3 SLC30A4 SLC32A1 SLC35D3 SLC36A2 SLC38A5 SLC40A1 SLC43A1 SLC6A12 SLC7A11 SLC7A2 SLC7A3 SLC7A5 SLCO2B1 SLCO3A1 SLFN12 SLIT2 SLPI SMAD3 SMIM5 SNCG SNORC SORT1 SOX14 SOX4 SP140 SPC24 SPHK1 SPINK2 SPINT2 SPNS2 SPSB4 SQOR ST14 ST3GAL6 ST6GALNAC1 ST8SIA1 STAB1 STARD10 STARD4 STC2 STMN2 STOM SUCNR1 SULF2 SYT13 TACSTD2 TBC1D9 TBKBP1 TBX22 TBXA2R TCEAL7 TFEC TFR2 TGFBI TGM2 THBS1 THEMIS2 THY1 TIE1 TIGIT TIMELESS TIMP1 TIMP2 TIMP3 TK1 TKTL1 TLR2 TLR7 TMEFF2 TMEM106A TMEM108 TMEM119 TMEM171 TMEM176A TMEM176B TMEM233 TMEM26 TMEM37 TMEM65 TMEM86A TMEM98 TNFAIP2 TNFRSF11B TNFRSF12A TNFRSF1A TNFRSF9 TNFSF10 TNFSF13B TOP2A TOX TPSAB1 TRAF4 TREM2 TREML1 TRIB3 TRIM29 TRIM6 TRNP1 TRPC6 TSLP TSPAN18 TSPAN33 TSPAN7 TSPAN8 TST TTC39C TUT4 UGT1A10 UHRF1 UNC93B1 UPP1 USP18 USP8 VAV3 VCAN VSIG8 WFDC12 WFS1 WWC1 XAF1 XDH XK ZBP1 ZBTB16 ZCCHC2 ZFPM1

Column: mmc7.xlsx-Data_file_S6_tab_3-Unnamed_12
Caption: lists can be found in Table S4, tab 3; Table S5, tab 3; and **Table S6**  Table S6. Results of the feature selection and model building
Genes (18): AFF3 ART4 ARX FAM78A FRAT2 GRIA3 ITIH5 MYCT1 SHANK3 SLA2 SLCO3A1 SPNS2 TIE1 TRAF4 TSPAN33 XK ZBTB16 ZFPM1

Column: mmc7.xlsx-Data_file_S6_tab_4-Unnamed_12
Caption: lists can be found in Table S4, tab 3; Table S5, tab 3; and **Table S6**  Table S6. Results of the feature selection and model building
Genes (10): AFF3 ART4 FRAT2 ITIH5 SLA2 SLCO3A1 SPNS2 TIE1 TRAF4 ZBTB16

Column: mmc4.xlsx-Data_file_S3_tab_1-Unnamed_2
Caption: compared with mock controls and safe vector designs (Figures 2E, 2F, 2H, and 2I; **Table S3**)  Table S3. GSEA results for the 106 custom gene sets related to hematopoiesis and leukemia
Genes (86): ABCA13 ABCB1 ABHD2 ACVR2A ADCY2 ALAS2 AMH APOC1 ASIC2 BCAM BEX1 C1QTNF4 C1orf54 CAV2 CD3G CD5 CEACAM8 CFD CLEC1B COL4A3 CSF1R CTNNA1 DLG3 DNMT3B EIF4A1 ERLN FCN1 FFAR2 FXYD6 GASK1B GBP5 GNAI1 GNLY GYPB GZMB HAT1 HES6 HIP1 HMGB2 IER2 IL7R KLRD1 KLRK1 LCN6 LTB MCM5 MECOM MICAL1 MS4A1 NCOR2 NELL2 NFAM1 NIPAL2 NRG1 NSD2 PDE3B PDE4B PDE4D PF4 PMAIP1 POU2AF1 PPBP PRG2 PROM1 PRSS57 RDX RPL13 RUBCNL S100A8 S1PR3 SATB1 SCN2B SECTM1 SERPINA1 SLC2A10 SLC38A1 SMG1 TASP1 TCF7 TMEM258 TPPP3 TRIM10 TSC22D2 VCAN ZBTB46 ZEB1

Column: mmc4.xlsx-Data_file_S3_tab_1-Unnamed_3
Caption: compared with mock controls and safe vector designs (Figures 2E, 2F, 2H, and 2I; **Table S3**)  Table S3. GSEA results for the 106 custom gene sets related to hematopoiesis and leukemia
Genes (87): ABCA13 ADAM15 AHSP AK2 ALCAM ARRDC4 ASS1 AURKB AVP BANK1 CADM1 CD2 CD247 CD3D CD3G CD48 CD5 CD7 CDK1 CROCC2 CTSG DACH1 EBF1 EIF5A ELF4 EMB ENPP2 EPB42 FCMR FCN1 FCRL1 FGFBP2 FPR1 GASK1B HLA-C HOXA5 IGFBP7 IRAG2 ITGB3 ITK KIT KLRF1 KRT18 KRT23 LGALS2 LTB LTF LYZ MCTP1 MKI67 MN1 MS4A6A MST1R MYCT1 MYO16 NCOR2 NHERF2 NPR3 PCNA PF4 PKIB PLPP3 PPIL6 PPP1R16B PRSS2 PRSS57 PSMD6 PTPRO RBPMS RPS8 RRM2 RSAD2 S100A9 SGK3 SLC4A1 SLC7A7 SMC1A SNRPN SRPK3 TBC1D8 TGM2 TSPAN32 TUBB1 UBE2C USP10 VCAN ZIC1

Column: mmc4.xlsx-Data_file_S3_tab_1-Unnamed_4
Caption: compared with mock controls and safe vector designs (Figures 2E, 2F, 2H, and 2I; **Table S3**)  Table S3. GSEA results for the 106 custom gene sets related to hematopoiesis and leukemia
Genes (88): ABCA13 ACVR1B ADAM12 ADAMTS10 ADGRA3 ANK3 APOC1 APOLD1 ATP8B4 ATP9A C1GALT1C1 CCL5 CCNC CD163 CD3D CD6 CD79B CEBPA CLGN CPA3 CPSF2 CRHBP CRISP3 CSF3R CSTA CYGB CYP1B1 DACH1 DEPDC7 EBF1 EDN3 EPX FHL2 FPR1 FXYD6 G0S2 GFRA2 GJA4 GNLY GP9 GSTM3 GYPB GZMA HBA2 HELLS HLF ICA1 IL18R1 IL2RB IL7R ITK KLF5 LILRB4 LPAR1 LRFN4 MATN4 MCEMP1 MDH2 MGST1 MRPL33 MRPL4 MS4A6A MUSK MYCN NPDC1 NUSAP1 OLIG1 OSBPL10 PDGFA PPM1A PRSS2 RPL14 S100P SERPINE2 SETBP1 SFXN3 SMC4 SPTB SRPK3 STRA6 TLR4 TRA TRAF3IP2 TYMS UBB VOPP1 WFDC1 XPO1

Column: mmc4.xlsx-Data_file_S3_tab_1-Unnamed_5
Caption: compared with mock controls and safe vector designs (Figures 2E, 2F, 2H, and 2I; **Table S3**)  Table S3. GSEA results for the 106 custom gene sets related to hematopoiesis and leukemia
Genes (87): ABCD2 ADARB1 AHSP AKAP8 AMIGO2 ASXL1 BAALC CCR2 CCR7 CD14 CD163 CD247 CD3D CDA CDK1 CEACAM1 CHST15 CLEC1B CLEC7A CR2 CST7 CTNNBL1 DLG3 DOCK4 ESRP1 FEN1 FGF13 FNDC3B FPR1 FSCN1 GASK1B GATA1 GYPA GZMB HGF IFRD2 IL5RA JAK3 JUNB KANK2 KCNH2 KLRB1 KLRC1 KLRK1 LDHB LIPH LY86 MAGED1 MAN1A1 MECOM MEST MMRN1 MPO MS4A1 NCAM1 NDN NELL2 NFKBIZ NPR3 P2RY2 PDIA5 PEX12 PLA2G7 PLPP3 PON2 POU2AF1 PPP1R10 PTPRD RCN2 S1PR5 SIRPA SIRPG STK25 TACC3 TANK TBX1 TGFBI THBS1 THY1 TMCC2 TNFRSF13C TUBB UBE2C VPREB1 VWF WFS1 ZBTB16

Column: mmc4.xlsx-Data_file_S3_tab_1-Unnamed_6
Caption: compared with mock controls and safe vector designs (Figures 2E, 2F, 2H, and 2I; **Table S3**)  Table S3. GSEA results for the 106 custom gene sets related to hematopoiesis and leukemia
Genes (87): ABCA13 ACP3 ADGRL2 AGER AHCY ARAP2 ATP1B1 ATP8B4 BIRC5 CACNA2D3 CAMP CBFB CD28 CHI3L1 CHRNA6 CHST13 CSF1R CUL1 DLGAP5 ELL3 EPRS1 ERFE ESAM EXT1 FCAR FCMR GATA1 GYPA GZMA HDC HOXA9 HSD3B2 ICOS IGL IGLL1 IGSF9B ITK KLF5 KLRD1 KLRF1 KRT1 LCP1 LTB LTBP1 MCM2 MEF2C MMP2 MMRN1 MNDA MPEG1 MYCN NDN NELL2 NXT2 OR6B1 P2RX5 PCGF5 PCSK9 PDLIM5 PDZD2 PKLR PLBD1 PRMT2IP PSMB3 RGS19 RNASE2 RNF149 S100A12 SAMD14 SDK2 SEC31A SELP SERPINA1 SLC4A1 SNRPN SPIC SPTBN2 ST8SIA1 TRABD2A TREM1 TSLIG1 TUBA1C VSIR VWF XCL2 ZAP70 ZFYVE9

Column: mmc4.xlsx-Data_file_S3_tab_1-Unnamed_7
Caption: compared with mock controls and safe vector designs (Figures 2E, 2F, 2H, and 2I; **Table S3**)  Table S3. GSEA results for the 106 custom gene sets related to hematopoiesis and leukemia
Genes (84): ACTA2 ADAMTS3 ADGRL1 AGRN ARTN ASPH B4GALT6 BAALC BATF2 BPIFC CD2 CD28 CD34 CDKN1C CDKN2A CHI3L1 CLTA COL5A2 CPVL CTSC DALRD3 DEF8 DNM3 EHD2 EMC8 FCMR GUSB GYPA HDAC4 HLA-DRB4 HNMT HOPX HOXA9 IL10RA IL18RAP IL1RAP IL1RN IL32 INTS3 ITGB3 ITK ITPR1 JAML KLF1 KLF5 KLRC1 LAMP5 LAPTM4B LGALSL LTF MCM3 MCM4 MFAP4 MMP9 MPL MS4A1 MYLK NDN NF1 NSG2 PNMT POU2AF1 PROCR PROK2 PRR5L RAB20 REC8 RPL6 SCN3A SNCA SPNS3 TFR2 TGFBI TLCD4 TPX2 TRA TREM1 TUBA1B UBA7 UBE2W UCHL1 WFDC5 XPNPEP2 ZFP64

Column: mmc4.xlsx-Data_file_S3_tab_1-Unnamed_8
Caption: compared with mock controls and safe vector designs (Figures 2E, 2F, 2H, and 2I; **Table S3**)  Table S3. GSEA results for the 106 custom gene sets related to hematopoiesis and leukemia
Genes (91): ACOT1 ACSL6 ADAM8 ALCAM APOE ARG2 ARHGAP4 ATP1B1 BCL11A BCL11B BLK BLNK BMPR1A C11orf65 C1QTNF4 C1RL CACTIN CCDC74A CD27 CD8A CD9 CDH23 CEBPD CORO1A CRHBP CTSL CTSS EED EHD2 ELL2 EMCN FCRLA FPR2 G0S2 GALC HIF3A HOXA9 HOXB9 ICAM4 IFI44L IL18 IRF8 KCNE5 KCNH2 KLRD1 KLRF1 KPNA2 LARGE1 LILRB4 LY6G6C MAFB MECOM MGLL MMP2 MS4A6A NAAA NCR1 NIN NRP1 NTRK1 POLE2 POU2AF1 PPP3CC PROM1 PTGER3 PUS7 PYCARD RAB27B RBPMS RRM1 S100P S1PR5 SCML4 SELENBP1 SHROOM3 SKAP1 SLAMF8 SLC25A1 SPARC SPINK2 SPTBN1 TCEA2 TMIE TNFAIP2 TNFRSF21 TNFSF13 TOP2A TPX2 TRIM10 VSIR XK

Column: mmc4.xlsx-Data_file_S3_tab_1-Unnamed_9
Caption: compared with mock controls and safe vector designs (Figures 2E, 2F, 2H, and 2I; **Table S3**)  Table S3. GSEA results for the 106 custom gene sets related to hematopoiesis and leukemia
Genes (90): ADPGK ALAS2 ALDH1A1 ALDH3B1 ALDOC ALG13 APOC2 ARRDC3 BCL11B BEX1 BLNK CABP5 CCR9 CD160 CD5 CD6 CDH7 CFAP263 CLEC10A CMTR2 CPA3 CSF3R CXCR4 DMKN DUSP19 EDARADD EGF EIF3K ESAM FCGRT FCN1 FCRLA FGD5 FGL2 GDF15 GMNN GP1BA GPR155 HLA-C HLA-DOB HOXA9 HP IL32 INO80B KCNE5 KLRC2 KLRD1 LCN2 LYRM1 MAN1A1 METRNL MFAP4 MMRN1 MS4A1 NCKAP1 NDC80 NT5DC2 NTN3 PLA2G7 PPP1R10 PRAM1 PRF1 PTOV1 RBPMS S100Z S1PR3 SELP SERPING1 SERPINH1 SHQ1 SLC9A6 SNCA SPEN SPINK2 SSBP2 SYT17 TAOK1 TEK TFPI TFR2 TJP1 TNFSF12 TOP2A TRAF3IP2 TRAT1 TSKU UNG WARS1 ZBTB16 ZBTB25

Column: mmc4.xlsx-Data_file_S3_tab_1-Unnamed_10
Caption: compared with mock controls and safe vector designs (Figures 2E, 2F, 2H, and 2I; **Table S3**)  Table S3. GSEA results for the 106 custom gene sets related to hematopoiesis and leukemia
Genes (96): ABCA13 ABTB3 ADCY9 ADGRG6 ALG3 ALOX5 ANKRD16 ARAP2 ARHGEF3 AUTS2 AVP BCAT1 CAPN7 CCL5 CD2 CD24 CEP15 CERS6 CKS2 CNTNAP2 CSF3R CTRC DACH2 DOCK9 DPYSL3 EFCC1 EMB EMCN ENAH EPHA5 ETV7 F13A1 F2RL1 FCGR3B FGFR1 GATA2 GIMAP5 GINS2 GNLY GRB10 GRK3 GYPA HLF HOXA9 IL18RAP IL32 ITGB5 JCHAIN KLRB1 LCK LILRB3 LST1 LYZ MACROH2A1 MAFB MCM4 MPO MYL10 MYLK OR51B6 PBX1 PDE7B PDZK1IP1 PGAM1 PKIG PKM PLEKHH3 PLOD2 PTGES QPCT RAG1 RALB RBPMS RPS6KA1 RPS6KC1 SCD SDE2 SELP SGK3 SLC16A5 SLC35E3 SOCS2 SPINK2 SPNS3 SSB SSX1 TCF7 TEK TFPI TMEM176A TMPO TNS1 TREM1 TSPO2 VWF WNT7B

Column: mmc4.xlsx-Data_file_S3_tab_1-Unnamed_11
Caption: compared with mock controls and safe vector designs (Figures 2E, 2F, 2H, and 2I; **Table S3**)  Table S3. GSEA results for the 106 custom gene sets related to hematopoiesis and leukemia
Genes (95): ABCA13 ABCG1 ACE ACY3 ADGRG6 AGR2 AK5 ALOX5 ANKRD22 ANKRD24 ASH2L ATP2A3 BAALC BAHCC1 BANF1 BASP1 BTC CAMK4 CAMP CAT CD19 CD22 CEBPD CHRDL1 CLMN CTNNBL1 DEXI DIRAS2 DOCK9 ELP4 EOMES ESAM ETV6 F13A1 FBP1 FBXL17 FCN1 FHL1 FYB1 GBP2 GFI1 GIMAP7 GPM6B GZMA HBD HBG2 HBM HOXA5 HOXC4 HSH2D HSPD1 IFI30 ITGB4 LCN2 LRG1 LSM4 LTB MAPK15 MCM6 MEF2D MFGE8 MN1 MPL MS4A1 MYCN NDRG2 NF2 NR4A2 NUF2 PCSK6 PHACTR3 PLCG1 POU5F1 PPCS PROZ PRTN3 PTGER2 RASGRP3 RGCC RRM1 SLC4A1 SLCO2B1 SORBS3 STX11 TBX21 TIMP3 TK1 TKTL1 TLX2 TMCC2 TRA VCAN WEE1 WLS ZEB2

Column: mmc4.xlsx-Data_file_S3_tab_1-Unnamed_12
Caption: compared with mock controls and safe vector designs (Figures 2E, 2F, 2H, and 2I; **Table S3**)  Table S3. GSEA results for the 106 custom gene sets related to hematopoiesis and leukemia
Genes (90): ABHD5 ANKS3 ANXA3 AP1B1 APOC2 AQP1 ARHGAP22 AZU1 BGN BTG1 C2 CCDC6 CCND3 CCNI CD79B CKS1B CLDN5 CLN5 CRISPLD2 DAAM1 DDX39A DNM3 ENKUR EVL FCGBP FCRL2 FFAR2 FOXM1 FRMD6 GLIPR1 GNG11 GYPE HOXA4 HOXA9 HOXB2 HTR1F IFI30 IL1R2 ITK KCNH2 KCNK17 KIR2DS4 KLF4 LAG3 LAPTM4B LAT LDHB LGALSL LGMN LILRA5 LYPD1 MAG MCPH1 MDFIC MEFV MICAL2 MPL NCOR2 OLIG1 OSBP2 OSER1 PAK3 PDZK1IP1 PLA2G7 PLCG1 POLH PRDM16 PROM1 PSIP1 PTCRA PYGL PYHIN1 RBM38 REC8 RHD RIPK4 RPS3 RYR1 SMARCD3 SOCS3 STXBP6 TARP TCF19 TGFBR3 TMCC2 TNFRSF19 TNFRSF4 TNIK TOP2A USP18

Column: mmc4.xlsx-Data_file_S3_tab_1-Unnamed_13
Caption: compared with mock controls and safe vector designs (Figures 2E, 2F, 2H, and 2I; **Table S3**)  Table S3. GSEA results for the 106 custom gene sets related to hematopoiesis and leukemia
Genes (94): ACSL1 ACY3 ADGRL4 AGAP1 AIF1L ANXA3 APH1B APOE ARFGEF1 BCL11B C1QTNF1 CA4 CACNA2D3 CCL23 CCL5 CCR1 CCR5 CD22 CD3D CD3G CD79B CD8A CELA2A CFB CLEC7A CLVS2 CNN1 CNRIP1 COL5A1 CPXCR1 DDX21 DDX39A DEPP1 DHX37 DMP1 DNTT DTL EMP3 ENPP2 EPB42 F2 FAAH FCGR2B FCRL1 GNLY GOLGA8A GRIA3 GUCY1B1 HBA1 HIPK2 HOPX HOXA11 IKZF4 IL17RB IL2RB KLF4 KLF9 KLRF1 LAPTM4B LRRC8B MAL MKI67 MRPL15 MS4A6A MUC1 MYCN NCAM1 NEK3 NR1I4 POU4F1 PPP1CC PTGES PTPRCAP RABGAP1L RCBTB2 RYK SCNN1A SCPEP1 SKAP1 SLC17A9 SMAGP SMARCD3 SNCA STXBP6 TACC3 TANK TBL1X TGFBI TKTL1 TMEM255A TRH VASN VIM ZRSR2

Column: mmc4.xlsx-Data_file_S3_tab_1-Unnamed_14
Caption: compared with mock controls and safe vector designs (Figures 2E, 2F, 2H, and 2I; **Table S3**)  Table S3. GSEA results for the 106 custom gene sets related to hematopoiesis and leukemia
Genes (88): ACTN1 ADAM28 ADGRL4 ADM AGRN AMIGO1 APOBR APPL2 ARHGAP20 ARPP21 B4GALT6 BOK C2orf69 CATSPERZ CCDC126 CD247 CD27 CD300C CD34 CD79A CEACAM8 CKLF CPXM1 CRYM CTHRC1 CYB5A DNM3 ECT2 FECH FKBP9 FRMD4B FSTL1 GCSAML GGCX GIMAP2 GIMAP4 GNG12 GTF2H2C_2 H2BC9 HGF HOXA10 HOXA9 HPSE KEL KLHDC8A KLRD1 KYNU LARGE1 LDHB LDLRAD2 LMNA MAL MEIS1 MSLN MYL4 NCAM1 NCF2 NCOR2 NIPSNAP3A NRGN PDE4DIP PIGU PPAT PPP1R2 PRIM1 PSMG1 RHD RPS27L S100P SDHB SETBP1 SGSH SOX8 SPIB SPTBN2 STEAP4 STRBP SYNE1 TARP TEK TIPE1 TLR5 TMPO TNFAIP6 VPREB1 VRK1 VTI1A XRCC4

Column: mmc4.xlsx-Data_file_S3_tab_1-Unnamed_15
Caption: compared with mock controls and safe vector designs (Figures 2E, 2F, 2H, and 2I; **Table S3**)  Table S3. GSEA results for the 106 custom gene sets related to hematopoiesis and leukemia
Genes (92): ADPGK ALAS1 ANXA3 APOE APP ARGLU1 ARL4C BAALC BCL11B BKGD CD247 CD274 CD38 CD3G CD72 CD79A CD96 CEBPA CENPF COL4A5 CRB3 CYP1B1 DACH1 DARS1 DMXL2 DSG2 ELANE ENPEP EZH1 FANCG FAT4 FBXO38 FCRLA FECH FHL2 GABBR2 GAS7 GDPD1 GIMAP1 GNAI1 HADHB HBB HCAR3 HIF1A HNRNPL HSPA4 ID4 IDS IGF2BP2 JUN KIF18B KLF4 LAPTM4B LDHB LEF1 LGALS2 LPAR6 MBP MMP8 MPDZ MRPL33 NAP1L1 NLRP1 NPR3 PACSIN1 PCED1B PCNX1 PDE3A PILRA PMEPA1 POU2AF1 PPP1R14A PRDM16 PROCR PRODH PTTG1 RBP7 RGS10 RNF19B SDHAF3 SELENBP1 SKAP1 SQLE STMN1 TNFRSF13C TNFRSF25 TOB1 TRAT1 TRIM29 TRPV1 UHRF1 ZFP30

Column: mmc4.xlsx-Data_file_S3_tab_1-Unnamed_16
Caption: compared with mock controls and safe vector designs (Figures 2E, 2F, 2H, and 2I; **Table S3**)  Table S3. GSEA results for the 106 custom gene sets related to hematopoiesis and leukemia
Genes (82): AGAP1 AHNAK AMPD1 ANXA3 ARG2 ARMCX3 BPIFC CA1 CACNB2 CADPS2 CD101 CD160 CD2 CD24 CD34 CD40LG CD74 CENPU CKM CLEC12A CLEC4D CMKLR1 CNTN3 CPNE8 DNAJC1 DNTT EBF1 EIF4A1 EMILIN2 F13A1 GATA2 GIMAP2 GJA1 GNLY GP1BA HAS2 HCK HIF3A HLF HOXB5 JCHAIN KIR3DL3 LGALS1 LMX1B LRRK2 MAD2L2 MEIS1 MN1 MPO MSRB3 MYC NACA NDFIP2 NIT2 OR6X1 PADI2 PBX1 PKIG PRIM1 PRKAR2B PROZ PTGS1 PTPRM QPCT RAB27B RASGRP1 SCRN1 SELP SNX22 SOCS2 SPARC SPC25 SYT17 TACC3 TARBP1 TET2 TGM5 TMEM87A TNS3 TRIM16 VASH1 YPEL4

Column: mmc4.xlsx-Data_file_S3_tab_1-Unnamed_17
Caption: compared with mock controls and safe vector designs (Figures 2E, 2F, 2H, and 2I; **Table S3**)  Table S3. GSEA results for the 106 custom gene sets related to hematopoiesis and leukemia
Genes (90): ALG10B ALOX5 APH1B AQP10 AQP3 ARK2C ART5 ASGR1 ASPRV1 BAHCC1 BANK1 BEND5 CA1 CALN1 CCDC80 CCL4 CCT8 CD28 CD300A CD58 CD79A CD81 CDIP1 CEACAM1 CHRDL1 CLYBL CMKLR1 CNRIP1 CSF3R DBF4 DEXI DST EHD2 EMCN F2R FAM32A FST GNA12 GNAI1 GNAZ GYPE HCK HELLS HES1 HLTF IFI30 IGSF6 IL10RA INHBC ITGA7 KIF22 KIF26A KXD1 KYAT3 LAPTM4B LDHB LEF1 LY9 MEGF6 NPDC1 ONECUT3 PALLD PIMREG PRDM12 PROK2 RGS2 RNASE4 RUNX1T1 SCIMP SCN3A SERPINB6 SH3BP2 SLAMF1 SLC18A2 SPC24 SPOCK2 ST18 SYNE2 TAAR9 TFPI TNFSF13B TRAT1 TRIM2 TSHR TSPAN2 TTC7A UBC UCHL1 VEGFC WWTR1

Column: mmc4.xlsx-Data_file_S3_tab_1-Unnamed_18
Caption: compared with mock controls and safe vector designs (Figures 2E, 2F, 2H, and 2I; **Table S3**)  Table S3. GSEA results for the 106 custom gene sets related to hematopoiesis and leukemia
Genes (93): ADRB2 ADRM1 AHSP ALDH7A1 AMPD3 ANXA3 ARMC8 ASNS ATM B3GNT5 BCL6 BEST1 BMX CD109 CD160 CD300LB CEBPD CES1 CISH CKB CLIP4 CPVL CR2 CXCL3 CXCL8 DACH1 DNAJA4 DNAJC1 DSG2 DTX1 DYRK3 EIF4E2 ERG FBXO24 FCGRT FN1 FNDC3B GNG8 GUCY1A1 HBA2 IFT81 IL1RAP IL7R IRF4 IRX1 JTB KCTD12 KIT KLRK1 KRT1 LILRA5 LRRN1 MCM2 MEFV MEST MSRB1 MVP MYH11 NCALD NETO1 NFATC3 NUDT7 NUP107 OR8D2 PACSIN1 PACSIN2 PCSK6 PIK3IP1 PKLR PLPP1 PLXNB2 PTGDR RASGRP1 RCAN3 RFC2 RGS2 SACK1A SDC1 SGIP1 SIGLEC1 SLAMF1 SMC4 SNRNP27 SOCS3 SOX4 TANK TFAP2A TGIF2 THEM5 TIAM2 TSC1 ZAP70 ZNF117

Column: mmc4.xlsx-Data_file_S3_tab_1-Unnamed_19
Caption: compared with mock controls and safe vector designs (Figures 2E, 2F, 2H, and 2I; **Table S3**)  Table S3. GSEA results for the 106 custom gene sets related to hematopoiesis and leukemia
Genes (93): ADAM15 AKAP12 ALDH3A2 ALDOC ANPEP ANXA1 ATP11A AZGP1 BMPR1A BST1 CCNB2 CCNE1 CCR2 CD19 CD300LD CD58 CD70 CD72 CFH CHI3L1 CHN2 CLDN10 CLIP3 CNTNAP3 CRHBP CRYM DCUN1D1 DNAJC10 DPH2 DSC2 DST DUSP3 EARS2 EMID1 EXT1 FOLR3 GABRR2 GNAS GZMA HACD2 HAUS7 HLF HOXB8 KHDRBS3 LAPTM4B LILRA5 LPIN1 LY86 MAD2L1 MAL MAMDC2 MAP1A MED8 MEF2C MINPP1 MPPE1 MYL4 NAALAD2 NKG7 P2RX5 PIK3C2B PIPOX PKHD1L1 PREX2 PTGDS RAB32 RABGAP1 RALGPS2 RASA4 RHCE RHD RIPPLY3 RORA RPA2 SELL SGPL1 SHROOM1 SLC29A1 SMARCD3 SMC4 SPOCK2 ST8SIA1 STAT3 TDRD6 TMEM200A TMEM204 TMEM40 TRIB2 TUBB6 UROD ZNF114 ZNF117 ZNF81

Column: mmc4.xlsx-Data_file_S3_tab_1-Unnamed_20
Caption: compared with mock controls and safe vector designs (Figures 2E, 2F, 2H, and 2I; **Table S3**)  Table S3. GSEA results for the 106 custom gene sets related to hematopoiesis and leukemia
Genes (94): ADAP2 APOBR ARAP2 ART4 ASGR2 ATP7B BAP1 BAZ2A BLK BMPR1A C3 CAVIN1 CCND3 CD34 CD3E CD82 CEBPA CKAP2L CLEC4D CLIP4 COL5A1 CSF3R CST7 DAPP1 DDX3Y DNTT DPP7 DRAXIN EHD2 EPS8 F12 FAT3 FHDC1 FLT3 GBP5 GIMAP4 GLRA1 GNA15 GNG11 GRIN1 GYPE HAPLN3 HAUS1 IFIT1 IL7R ITK JADE1 JAML KLHL40 KLRK1 LAMP2 LEF1 MEFV MN1 MYCT1 MYL9 NAMPT NASP NR4A2 PBX3 PDZK1IP1 PENK PIM1 PLAGL1 PLXDC1 PPIG PPIL6 PREX2 PTCRA PTGS2 PYHIN1 RAB3IL1 RGS10 RHOU RNASE3 RPS6KA5 RTN1 SETBP1 SIGLEC14 SMC2 SOX5 STXBP1 SYNPO2 TFR2 TIGD6 TM4SF1 TMSB15A TNN TPM1 TRIM47 TTK UMODL1 VENTX WFDC2

Column: mmc4.xlsx-Data_file_S3_tab_1-Unnamed_21
Caption: compared with mock controls and safe vector designs (Figures 2E, 2F, 2H, and 2I; **Table S3**)  Table S3. GSEA results for the 106 custom gene sets related to hematopoiesis and leukemia
Genes (91): ADAM28 ADGRE1 ADGRG1 ADM APBB2 ARAP3 BASP1 BEX1 C1GALT1C1 CAMP CCR7 CD93 CDA CDK14 CERS4 CIAO3 CKAP2 CLDN7 CLEC7A CRHBP CSF1R CYTH4 DCBLD2 DKKL1 DNAJA3 DSG2 DTD1 ELOVL6 EMP1 ENPP5 F3 FHL2 FPR1 FZD2 GNAI1 GUCY1A2 GYPA GZMH HOXA9 HPGD HPSE HSPB1 IDS IGFL1 KLF12 LCK LGALSL LTF MAGEF1 MEX3B MFSD1 MGAT4A MS4A6A MTERF1 NAGA NPY OFD1 OSTF1 OTUD1 PBX1 PIEZO2 PLAUR PRC1 PRKG1 PXDN RAD51AP1 RELCH RHAG RHCE RIPK4 RORA SEPHS1 SFSWAP SH2D2A SLC25A21 SLC6A15 SLC7A8 SPNS3 SPTA1 TCF7 TCN1 TFR2 THOC3 TIMP3 TMEM121 TMIE TP63 TPBG TRPM4 USP49 ZCCHC18

Column: mmc4.xlsx-Data_file_S3_tab_1-Unnamed_22
Caption: compared with mock controls and safe vector designs (Figures 2E, 2F, 2H, and 2I; **Table S3**)  Table S3. GSEA results for the 106 custom gene sets related to hematopoiesis and leukemia
Genes (94): ABCC1 ABLIM1 ADGRL4 ADPRH AKAP5 ANXA7 APBA2 AQP1 ARID3A ARIH2 AURKB BCAR3 BCL2L2 BEX3 BRAP BST1 C9orf72 CA6 CARD10 CCL4L1 CCNB2 CD160 CD3E CD96 CES1 CHL1 COPA CRHBP CRIM1 CRYM CSF3R CTLA4 CTTNBP2NL DBNDD1 DNAJC6 DNTT EEF1A2 EIF2S3 ETFDH FCMR FLNB FN1 GAL GCNT2 GJA4 GMNN GPR65 GUCY1A1 H4C8 HPGDS HSPA2 HYAL2 IL1RAP ISX KBTBD11 KCNG1 KLF4 KLK8 LYNX1 MAG MGLL MIER3 MPEG1 MRC1 MTM1 MUCL3 NACC2 NEURL1B OBSL1 PCBP3 PROS1 PRTN3 PTGDR PTGDS RFC1 RFC3 RPS20 RRM2 RTKN2 SCNM1 SERPINB2 SFXN3 SIGLEC14 SLC35D3 SLC7A7 SOCS2 ST3GAL6 TACC1 TEX44 TLR4 TMED4 TNFSF13B TWIST1 UVRAG

Column: mmc4.xlsx-Data_file_S3_tab_1-Unnamed_23
Caption: compared with mock controls and safe vector designs (Figures 2E, 2F, 2H, and 2I; **Table S3**)  Table S3. GSEA results for the 106 custom gene sets related to hematopoiesis and leukemia
Genes (87): ACSL6 ADGRE1 ADGRG1 AMMECR1 ANGPT1 ARHGAP22 ARRB2 B3GNT5 BANK1 BATF2 BUB1 CALHM5 CAMP CC2D1A CCL1 CD34 CD38 CD3E CEBPD CEP85L COL4A5 CPB1 CREG1 CSF3R CTSS CXCL16 CXCR2 CYLD DEPTOR ECHS1 EDN3 ERMAP F12 FCHSD2 FHL1 GRB10 GSTM5 H2AZ1 HBA1 HPSE IL12A ITPR1 KCTD12 LCK LRP6 LUM LZTFL1 MAPK11 MMP9 MSC MUC1 NAALADL1 NAB1 NCOR2 NDRG2 NEK2 NEO1 NR4A2 NSG2 NTHL1 NUMA1 OTUD7A PAPSS2 PHLDB2 PRKCB PSMA8 PTH2R PTPN12 RAD21 RAPGEF3 RBPMS2 RET RPL4 SAMD3 SCHIP1 SKAP1 SLC5A10 SLC7A7 STAR TDRD7 TFRC TOP1MT TRAT1 TRIM58 UBE2L6 VPREB3 WDR76

Column: mmc4.xlsx-Data_file_S3_tab_1-Unnamed_24
Caption: compared with mock controls and safe vector designs (Figures 2E, 2F, 2H, and 2I; **Table S3**)  Table S3. GSEA results for the 106 custom gene sets related to hematopoiesis and leukemia
Genes (93): AK2 ALAS2 ANGPT1 ANXA3 APBA2 BLNK CAMK1D CAMK2D CCNF CCNL1 CCNO CCR9 CD40 CDC14A CDKN1A CEACAM1 CEACAM4 CHGA CILK1 CLIC3 COL5A1 CRISP2 CSF2RA CSF3R CST3 CTSZ DACH1 DLGAP5 DNAH8 DNM3 DUSP3 ENTPD3 EPB41L3 ERC1 ETHE1 FHL1 FNBP1 GABARAPL1 GAPDHS GFRA1 GP5 GPNMB HSPB6 IGF2BP2 IL6 IPO5 ITM2A JAML JUP KANK2 KIF11 KLF1 KLHL14 LANCL3 LRRC61 LY6D LY6G6F MDH1 MPP3 MSRB1 MST1 NAAA NEU1 NOG NOTCH3 NPW PASK PDZK1IP1 PHLDA3 PLXNB2 PRDX4 PRKCH PTGS2 PTPN12 QPRT RACGAP1 RASGRP1 RCSD1 RGS12 RHCE S100A12 SGCE SLBP SLC4A1AP SPRY1 TERT TFPI TM4SF1 TPM1 VSIR VWF ZFYVE28 ZNF23

Column: mmc4.xlsx-Data_file_S3_tab_1-Unnamed_25
Caption: compared with mock controls and safe vector designs (Figures 2E, 2F, 2H, and 2I; **Table S3**)  Table S3. GSEA results for the 106 custom gene sets related to hematopoiesis and leukemia
Genes (84): ANK1 ANP32E ANXA1 AQP1 ASPH ATP1B1 AURKB AUTS2 BID BIRC5 BMAL2 CACNA1D CALU CCNE2 CCNYL1 CCR1 CD164 CD19 CD34 CMKLR1 CRIM1 CTSZ CYBB CYSLTR2 DAPK1 DCK DLC1 DTX1 EVI5 FCGR3B FTO GADD45A GCNT2 GIMAP5 GLRA3 GLT1D1 GNAI1 GPC4 GUCY1A1 HES1 HLA-DQB1 HMGA2 HOPX HTR1F IFT74 IRF4 ITPR2 KIR2DL3 LAG3 LDHB LILRA5 LIME1 MEIS1 MPIG6B MTMR11 MYH9 MYO1D PASK PHKA2 PLIN2 POLR2J POMC PPP4C PRAME PSMA2 PSME4 PTMA PYCARD RASGRP1 RBPMS2 RHBDF1 RNF157 RUNX2 SATB1 SEC14L5 SGSM3 SHD SIGLEC1 TNFRSF13C TRIM73 TUBB2A VCAN YPEL4 ZNF112

Column: mmc4.xlsx-Data_file_S3_tab_1-Unnamed_26
Caption: compared with mock controls and safe vector designs (Figures 2E, 2F, 2H, and 2I; **Table S3**)  Table S3. GSEA results for the 106 custom gene sets related to hematopoiesis and leukemia
Genes (91): ACOT11 ACVR1C ANKRD33B ANXA3 ARHGEF37 ARL4C ARPP21 ASAH1 AURKB CBX2 CCL4 CCR6 CD177 CD86 CDC42BPB CDR2 CFH COL9A2 CORO2A CTSZ DDX5 DDX60 DRC4 DUSP3 EBF1 EGLN3 GATA3 GCNT2 GIMAP1 GJC2 GOLGA6A GPR83 GRB10 HSD3B2 ID2 IFITM1 IGLL5 IL2RA IL7R ISG20 ITPKA KLRC3 KRT18 LAPTM5 LIN7A LTBP3 MEGF9 MGAT1 MLLT3 MYLK NKIRAS1 NLRC4 P2RX1 PAQR7 PAQR9 PASK PAWR PCDH1 PDPN PIK3AP1 PLOD2 PLS3 PPP2CB PRC1 PROS1 PVR RAB11A RASSF4 RB1 RBL1 REC8 RHAG S100A9 SACK1A SCAF8 SLC25A10 SNCAIP SOCS2 ST6GAL1 SYTL2 TAPBPL TNFSF13B TREML1 TRIB1 TUBB4B UBR7 UCP3 UHRF1 VNN1 ZKSCAN4 ZNF500

Column: mmc4.xlsx-Data_file_S3_tab_1-Unnamed_27
Caption: compared with mock controls and safe vector designs (Figures 2E, 2F, 2H, and 2I; **Table S3**)  Table S3. GSEA results for the 106 custom gene sets related to hematopoiesis and leukemia
Genes (85): ACSM3 AQP3 B2M BLVRB C1RL CAMK1 CARD9 CD300LB CD36 CD52 CD83 CDADC1 CDK16 CRISP3 CSDE1 CX3CL1 CYP1B1 DLK1 DMKN DNM3 DNMT3B DZIP1 ELOVL7 EPCAM ERG FNBP1 GABRD GDF11 GHR GIMAP5 GIMAP6 GNLY GPR18 GTSE1 GYPA HARS2 HMG20B HNMT HOMER3 HS3ST4 IL13RA1 JAG1 KLRK1 KMT2A LMNA MAN1C1 MATK MPZL1 MS4A1 MYO5C NCF4 NEK2 NLRP1 NOTCH3 PABPC1 PCNA PDGFB PLOD2 POLD3 PPP1R16B PRDM2 PRKCD PRKCQ PROK2 PTGDR RGS10 RUFY3 SDC4 SDF2L1 SEL1L3 SELENOP SH2B2 SH3BGRL2 SOCS2 SPINT2 SPIRE1 STON2 SYTL4 TNFSF13B TPD52 TUBB6 TXK VSIR ZBTB16 ZNF711

Column: mmc4.xlsx-Data_file_S3_tab_1-Unnamed_28
Caption: compared with mock controls and safe vector designs (Figures 2E, 2F, 2H, and 2I; **Table S3**)  Table S3. GSEA results for the 106 custom gene sets related to hematopoiesis and leukemia
Genes (86): ACOX3 ADAM23 ATN1 BCAS1 BEND2 C2CD2 C3 CCL23 CD33 CD79A CES4A CFL2 CHD7 CNTFR CPXM1 CRISPLD2 CXCR5 DALRD3 DDX39A DNAJB9 DPYSL2 DSG2 DUSP1 ESAM FGL2 FKBP10 GAS2L3 GATA3 GFRA1 GNAI1 GNG12 GPM6B GPR83 GRHL2 HLA-DQB1 HLF HOXA10 HSPA14 HYOU1 IL10RA INTS11 KCNH2 KCNK5 KIF16B KIF20B KIR3DL3 KRT18 LALBA LIMS1 LRG1 MEF2A MKNK2 MPZ MSH2 NPAS2 NUSAP1 OLR1 P2RY10 PAK1 PFKFB1 PGAP1 PPP1R16B PRKCQ PROM1 PTMS RASSF4 RDM1 RNASE6 S100A10 SCHIP1 SEC14L2 SH2D5 SLC4A1 SNCA SOX4 ST3GAL5 ST6GAL1 STRIP2 TARP TENT5C TLR4 TOPBP1 TTC7A VTI1A YIPF6 ZNF43

Column: mmc4.xlsx-Data_file_S3_tab_1-Unnamed_29
Caption: compared with mock controls and safe vector designs (Figures 2E, 2F, 2H, and 2I; **Table S3**)  Table S3. GSEA results for the 106 custom gene sets related to hematopoiesis and leukemia
Genes (89): ABCG2 ACP4 ADCY9 ADGRG1 ADPRM ALDH5A1 AMIGO2 ANGPT1 ANXA3 AP3S1 AQP3 ARF4 ATAD2 BMPR1A C5AR1 CAMK1D CCM2L CEACAM1 CEBPD CHAD CLIC2 CLIP3 CRHBP CTSL CTSW CYB5A CYP27A1 DGKA DNPH1 DRAM1 DSC2 ECD ELF2 F13A1 FAM20C FBLN5 GATA1 GJA5 GLT8D1 HACD1 HHAT HIP1R HJURP HOXA9 HOXB6 IL1RN IL7R ITGB2 KANK2 KCNK17 KIF17 LEF1 LGALS3 MACROH2A2 MYBL2 NAALADL1 NAV1 NID1 NKG7 NR4A3 NUCKS1 OIP5 PAQR6 PARP2 PI15 PIEZO2 PKP2 PLIN4 PPP1R9A PRELID2 PREX2 PTPRK RAB4A RAI14 RAPGEF3 RPA3 RPS24 S100A4 S100B SERPINE2 SHTN1 SLC44A4 SMPDL3B SNCA SULF2 TAOK3 TMEM94 TMX3 ZNF445
